Paper: PMC10899210 (part 12 of 25)
Source: Rummagene, which extracts columns of genes from supplementary tables. Genes are given as human symbols even where the study used another organism, and not in the table's order.

Column: 41537_2024_439_MOESM2_ESM.xlsx-Supplementary_Data_File_S8-Unnamed_744
Genes (30): AKAIN1, AUNIP, CDC45, CTDP1, DCLK1, GSDME, HILPDA, HLA-DRB1, IGFBP5, KRTAP5-5, LRATD1, MAPK9, MED1, MMP17, MOS, MSRB2, MYO18A, PDE9A, PIK3CD, PLA2G4B, PRELID3B, PYGM, SH3GL3, SMAD9, TCEAL9, TMEM254, TNFSF12, TRAM1L1, VWF, ZNF853

Column: 41537_2024_439_MOESM2_ESM.xlsx-Supplementary_Data_File_S8-Unnamed_745
Genes (28): ANKRD50, AXIN1, ERRFI1, GSE1, HBP1, HES4, HYPK, LAMB1, LIMS2, MEIS2, NAP1L2, NECAB1, NECAP1, PATE1, PBK, PLXNB3, PNMA8B, PPARGC1A, PPP1R16A, RIPOR2, RNF112, SELENON, SLC25A15, SMIM8, SYT13, TRIM47, ZNF423, ZNF462

Column: 41537_2024_439_MOESM2_ESM.xlsx-Supplementary_Data_File_S8-Unnamed_746
Genes (31): ASPDH, BCAN, CMA1, DTD2, FAM149A, GADD45B, GNL1, HAS3, LAMTOR5, LIN7B, LNPK, LONRF2, MGAT3, NCOA7, NUDCD3, OR4D1, PIAS4, PNMA8B, PXDN, RFLNB, S1PR5, SLC25A15, SORL1, SOX18, ST3GAL4, SV2B, SYNDIG1, TSLIG2, UNC13A, USP49, ZDHHC11B

Column: 41537_2024_439_MOESM2_ESM.xlsx-Supplementary_Data_File_S8-Unnamed_747
Genes (26): ADGRL1, ADORA1, ATP5PB, CDH24, CLMP, COLGALT2, DSG2, FAT4, GADD45G, GBA2, HPRT1, IGFBP5, KHSRP, LDHC, NKAIN1, NKX2-1, PARD3, PSRC1, PYGM, RANBP9, RAPGEFL1, RARRES2, RSPO3, SAMD14, SLC32A1, TBC1D9

Column: 41537_2024_439_MOESM2_ESM.xlsx-Supplementary_Data_File_S8-Unnamed_748
Genes (27): ADH4, CA10, CDC42BPG, CDS1, CHGA, CMTR2, CTR9, DDX43, FAM171B, GDPD2, KCNJ4, KRT17, MAG, MDH1, MED24, NAPB, NPM2, NRDC, PEG3, PIGZ, PPM1H, SAMD14, SLC5A2, SPEF1, TENM2, TMEM266, ZC3H18

Column: 41537_2024_439_MOESM2_ESM.xlsx-Supplementary_Data_File_S8-Unnamed_749
Genes (26): AP2A2, APOH, APOLD1, ATP5MGL, BORCS7, C6orf136, CCDC80, CCND1, CDIN1, CELF5, CEP170, CKMT1B, CRHR1, DGCR8, EFNA5, IQCH, KNOP1, MAP2K1, MFAP2, NR1H3, NR2F1, PLEKHG5, PNPLA3, RAD18, TMEM204, VXN

Column: 41537_2024_439_MOESM2_ESM.xlsx-Supplementary_Data_File_S8-Unnamed_750
Genes (23): ANG, APC, APC2, CDH13, CNTNAP4, CX3CL1, DUSP26, ELOVL6, ETNPPL, GABRB2, GNAL, JPH1, LYRM7, MGAT5B, NTF4, PCMT1, PLPP7, PRKCZ, SEMA4C, SEMA6D, SGCB, TUB, YWHAB

Column: 41537_2024_439_MOESM2_ESM.xlsx-Supplementary_Data_File_S8-Unnamed_751
Genes (29): AIP, ANTKMT, ARHGAP33, BMP7, C1orf216, CACNG8, CACUL1, CCND1, COQ8A, FAM181B, FTSJ3, GPRC5C, LOX, MAPK8IP2, MMP17, MTUS1, OPRPN, PLPP7, PPP3R1, RAMP3, RTP5, SCNN1B, SEC61A2, SEZ6L, SFXN5, SHFL, SUCO, TRIM9, UBE2NL

Column: 41537_2024_439_MOESM2_ESM.xlsx-Supplementary_Data_File_S8-Unnamed_752
Genes (30): ACIN1, ACKR3, ADGRA1, BORCS7, CASK, CDC25B, CELSR3, CIP2A, CREG2, CSNK2A3, DNALI1, EEPD1, ENC1, EPS15, FAM219B, FGF6, GZMB, H2BC12, IQGAP3, LIN7B, LNP1, NRBF2, NUDT12, PPFIA3, RIMS3, SRGN, TLCD3B, TMEM54, TSPAN6, ZNF462

Column: 41537_2024_439_MOESM2_ESM.xlsx-Supplementary_Data_File_S8-Unnamed_753
Genes (25): AGPAT3, CAAP1, CCND1, CD22, CFAP36, DRAXIN, ECE2, EWSR1, FAM234A, GPR17, GZMA, LYSET, MECR, MIB2, MYH14, NDFIP2, NDP, OIP5, POU6F1, RABIF, SEC31B, SELENON, SHFL, SYNGAP1, TPM2

Column: 41537_2024_439_MOESM2_ESM.xlsx-Supplementary_Data_File_S8-Unnamed_754
Genes (27): ACTN4, AXIN2, BTBD8, C6orf136, CAMK2G, CHST2, CLMP, CNTN1, CTTNBP2NL, DYNLRB2, FAM181B, GJC1, GPR27, IFI27, LCK, LNPK, MIEF2, MRPL57, NTMT1, PARM1, POU6F1, RGS4, SLC36A1, SORD, SRRT, VASH2, VXN

Column: 41537_2024_439_MOESM2_ESM.xlsx-Supplementary_Data_File_S8-Unnamed_755
Genes (24): BDH1, CDC20B, CES4A, FAM216A, GAPDH, GLRX5, HLF, ITPR1, KHDC4, MBOAT2, MCM3AP, NUDT11, OLFML3, OSBP2, OXR1, PDYN, PKMYT1, PRPF6, QPRT, RSRP1, SGCE, SLC60A1, TCAF1, ZNF853

Column: 41537_2024_439_MOESM2_ESM.xlsx-Supplementary_Data_File_S8-Unnamed_756
Genes (31): ADGRA3, ADGRL2, ANAPC10, ARHGEF10L, ASB1, ASIC1, CEP170B, CNTD1, COPG1, CXCR2, E2F1, ELOVL6, EPS8L1, FAM217B, HDHD5, ICAM5, KCNK9, LRATD1, LSM14A, MAP6, NT5DC3, PSRC1, RBM10, RFTN2, SAYSD1, SGTB, SLC4A3, SLC7A3, TRIM9, UTP23, YWHAZ

Column: 41537_2024_439_MOESM2_ESM.xlsx-Supplementary_Data_File_S8-Unnamed_757
Genes (23): ANTKMT, CAMK2A, CCNQ, CPT1C, CTLA4, IL34, KIFBP, LMO3, MLF1, NFASC, NT5DC3, OXCT1, PCP4L1, PLAAT4, PLK5, PPARD, PYM1, REXO4, RHPN1, SELENOP, SERPINA3, TMEM38A, ZNF684

Column: 41537_2024_439_MOESM2_ESM.xlsx-Supplementary_Data_File_S8-Unnamed_758
Genes (27): ABCA3, BLZF1, C2CD4C, CACTIN, CCDC88C, CLMP, COX7A1, CYTH2, ERRFI1, FAM149A, GLIPR2, HEPACAM, HILPDA, HOXB2, KRT31, MTERF4, PDGFRB, PLEKHO2, PPP1R3F, SMARCD3, SNCA, SYBU, TCEAL6, TOMM70, TSPAN15, WASHC3, WDR5

Column: 41537_2024_439_MOESM2_ESM.xlsx-Supplementary_Data_File_S8-Unnamed_759
Genes (23): AGO1, ANGPTL2, AP2M1, ARHGEF6, BICRA, BTNL8, C1QTNF1, CHI3L1, CNKSR2, CX3CL1, FBXL2, FZD1, GUCY1B1, MIEF2, NR2F2, PFN1, PRR18, PSD2, SCN3B, SEMA3B, SNORC, UBTF, ZNF22

Column: 41537_2024_439_MOESM2_ESM.xlsx-Supplementary_Data_File_S8-Unnamed_760
Genes (29): ARHGEF10L, CAMK2N2, CELF5, CSRP2, FAT4, FBXO32, GRAMD2B, IGFBP5, LNP1, MAGI3, MED26, NACAD, NDP, OPCML, PCK1, PPP1R3C, RAB5A, RAB7A, RFLNB, SELENOP, SRPRB, SURF6, SUSD4, TAMALIN, TBCC, TPM2, TSPOAP1, WTIP, WWC2

Column: 41537_2024_439_MOESM2_ESM.xlsx-Supplementary_Data_File_S8-Unnamed_761
Genes (31): ADAMTS3, ALDH7A1, AMY2B, BLM, BSN, C11orf96, CACNA1H, CAPN11, CCDC152, CDK19, CDKN2A, CLASP2, GNL1, HPF1, HS3ST1, IGFBP3, KIAA0513, LIME1, MAP6, NDUFAF5, PBX2, PLCB4, PRAMEF20, RAI2, RSPH14, SCRT1, SLC4A3, ST3GAL2, TNFRSF19, TSC2, YWHAH

Column: 41537_2024_439_MOESM2_ESM.xlsx-Supplementary_Data_File_S8-Unnamed_762
Genes (26): AP2A2, APOLD1, ARL17A, CDC42EP2, EMC3, FANCD2, GAD1, GFOD1, GON7, GRIA4, LNP1, MSANTD3-TMEFF1, MYRIP, NID1, NTM, NTS, NUCLEOLIN, OGDHL, OXT, PSMG4, RAB9B, RTF2, SDCBP, SRRM3, VDAC1, ZIC5

Column: 41537_2024_439_MOESM2_ESM.xlsx-Supplementary_Data_File_S8-Unnamed_763
Genes (28): AADAT, ADRA2C, ANTXR1, BICD1, CENPS-CORT, CRACDL, FES, GFPT2, HR, LNPK, MET, MRPL35, MYOC, NUDCD3, OXCT1, PNMA8B, PNPLA2, PRKCG, RBFOX1, SH3BP4, SLC16A2, STAMBPL1, SVOPL, TMEM204, TMEM266, TMEM39B, TOMM70, UQCC3

Column: 41537_2024_439_MOESM2_ESM.xlsx-Supplementary_Data_File_S8-Unnamed_764
Genes (29): AGO2, BCAS4, CCNA1, CHGA, CISD1, CISD3, CYP27A1, EIF5A2, ELOVL2, ERBB3, GINS1, GLIPR2, HSPA1A, KMT2A, LGI2, MCAM, NLGN4X, NPR3, NR1H4, NRDC, PNMT, PPP1R3F, RABGAP1, RCAN1, SEMA6B, SH3GL3, TIGAR, TMEM44, ZNF2

Column: 41537_2024_439_MOESM2_ESM.xlsx-Supplementary_Data_File_S8-Unnamed_765
Genes (24): APC, ATP8B2, BORCS7, CADM2, DENND6B, DPP6, DPYSL4, IGFBP3, IL36A, KCNH2, KLHL32, KMO, LCOR, MAP6, MIB2, PLPPR3, RGMA, SPINDOC, SSTR5, ST3GAL4, TCTN2, TUBG1, UTRN, VSTM2L

Column: 41537_2024_439_MOESM2_ESM.xlsx-Supplementary_Data_File_S8-Unnamed_766
Genes (24): CCDC184, CCDC88A, CCNDBP1, CD2, CNIH2, CYP26A1, ELOVL4, ENAH, FAM133B, GSTT1, HIKESHI, HPCAL4, HSF4, INTS14, MIB2, OTUB1, PRKCA, RRAS2, RTL10, SORL1, TBK1, TMEM273, TREH, UGDH

Column: 41537_2024_439_MOESM2_ESM.xlsx-Supplementary_Data_File_S8-Unnamed_767
Genes (29): ADORA1, AFF3, ANLN, APBA2, AUNIP, C1QTNF5, CAPN3, CEP290, EPB41L3, H3C2, HSPB6, HYPK, IL1R2, IRS2, KLHL14, LIFR, LMNTD1, NEBL, NEUROD6, OSBP2, PCDH7, PRELID3A, PRUNE2, SH2D5, SNX10, TMEM132A, TMEM74B, UBA6, ZNF532

Column: 41537_2024_439_MOESM2_ESM.xlsx-Supplementary_Data_File_S8-Unnamed_768
Genes (23): ABRAXAS2, ANK2, C1QTNF4, C2CD4C, CEP72, COL26A1, COX6A2, GHR, HSPA12A, INKA1, KCNC4, LRATD1, LRP4, MATCAP1, MIGA2, NIN, PKD1, TCL1A, TFRC, TMCC3, TPPP3, TRIM2, ZSCAN9

Column: 41537_2024_439_MOESM2_ESM.xlsx-Supplementary_Data_File_S8-Unnamed_769
Genes (25): ADORA1, ATP6V0A2, C6orf136, CD276, COLGALT2, CTSD, DCTN1, GAMT, HOPX, LBP, LMTK3, MPC2, MYL9, NAPEPLD, NLGN3, OR52R1, PLAC9, PRPF39, RASSF7, RGL2, SEMA7A, SLC14A1, SLC2A3, TRIM24, ZNF574

Column: 41537_2024_439_MOESM2_ESM.xlsx-Supplementary_Data_File_S8-Unnamed_770
Genes (27): ANKRD12, BCAS4, CLASP2, COA4, CPNE6, CRABP2, DACT3, DGKG, FANCF, MAP6D1, MAP7, MND1, NACAD, NAP1L5, NMT1, PAX6, PTPN5, RAC1, RAMP3, RMND5A, RNF43, ROM1, S100A16, SH2D1B, SHISAL1, SLC3A1, SUPT20H

Column: 41537_2024_439_MOESM2_ESM.xlsx-Supplementary_Data_File_S8-Unnamed_771
Genes (32): AKAP9, ALDH4A1, CBS, CCDC141, CLIP2, DGAT1, DOCK1, EFNA5, ELOVL6, FAM149A, GPR162, GPR27, GSTT1, HIKESHI, HILPDA, INIP, JADE1, LHFPL6, NFE2L1, NUP58, NYAP1, PKP1, PYGM, RALBP1, RPP21, RSPH14, TMEM204, TNNT2, TUBA1B, USP54, VPS50, ZNF724

Column: 41537_2024_439_MOESM2_ESM.xlsx-Supplementary_Data_File_S8-Unnamed_772
Genes (29): ABRAXAS2, ADAM23, ANGPTL4, AQP1, ATRX, AVPR2, BICDL1, CABLES1, CALD1, CELF4, DDHD2, DISP3, EMC3, EMC9, FAM149A, FAT1, GABRG2, HYOU1, IL1RAP, MMP17, NEU1, OGN, PLS3, PSRC1, SORCS1, ST3GAL4, SVBP, TCEAL9, TMEM235

Column: 41537_2024_439_MOESM2_ESM.xlsx-Supplementary_Data_File_S8-Unnamed_773
Genes (26): ABTB2, ARHGAP39, BRIP1, CD3E, ELOVL6, EPHA3, FBXL15, FLRT3, FUCA1, GPR37L1, H3C1, HIKESHI, JMJD1C, KIF26A, LIMCH1, LRCH2, MFN2, MMD, SH2B2, SHANK1, SLC25A27, SOX15, TSPAN15, UBE2QL1, ULK4, ZFYVE28

Column: 41537_2024_439_MOESM2_ESM.xlsx-Supplementary_Data_File_S8-Unnamed_774
Genes (29): AGPAT1, ANAPC15, ARFGEF2, BEGAIN, BORCS7, BRSK2, CARMIL2, CCDC152, F11, FZD9, GDPD5, GOLGA8A, HGS, HIGD1B, INAFM1, ITPR1, MOSMO, NRSN1, POU3F3, RAD51, RAMP2, RASD2, RC3H1, REEP6, RGS7, RIOX1, TBC1D30, TENM2, TEPSIN

Column: 41537_2024_439_MOESM2_ESM.xlsx-Supplementary_Data_File_S8-Unnamed_776
Genes (27): ANGPTL4, ASGR1, ATM, BUD23, C18orf54, CARMIL2, DAB2IP, DIRAS1, DPP6, GRIA3, H4C12, HASPIN, ITIH1, KCNE5, KCNS1, LMO2, MICU3, NEBL, PLPP1, PNPLA2, PPM1A, RAB3GAP1, RAI14, SAMD4A, SNPH, SPX, WDR20

Column: 41537_2024_439_MOESM2_ESM.xlsx-Supplementary_Data_File_S8-Unnamed_777
Genes (31): ABCC2, ABRAXAS2, AGO4, ANO8, BSPRY, C1orf216, CACNA1H, CCDC60, DNAJB7, ENKD1, GAD1, HSD17B6, HYPK, IFNAR1, IGFBP5, NTM, RARRES2, RCVRN, RTL8B, SGO2, SHFL, SMIM45, SPIDR, SRPRA, SYT11, TEKTIP1, THBS2, TMEM204, TSPAN2, VPS35, ZNF724

Column: 41537_2024_439_MOESM2_ESM.xlsx-Supplementary_Data_File_S8-Unnamed_778
Genes (29): ASIC1, BCAS4, CARMIL2, DCDC2, DDX3Y, DMRT3, DOHH, FAM229B, GON7, GRK5, HACD2, INIP, IRF4, KANSL3, KCNAB2, KLHDC8A, NCAPH2, NMU, PALM2AKAP2, PARD6B, PIK3CA, PKD1, PPP1R12B, RIPOR2, RMI2, SLC1A7, SRA1, TCAF1, ZNF25

Column: 41537_2024_439_MOESM2_ESM.xlsx-Supplementary_Data_File_S8-Unnamed_779
Genes (29): ADAT2, AP2A2, ARL17A, ATP7A, CD200, CNOT11, CRMP1, CSNK1A1, CYTH2, ERRFI1, FAAP100, KIAA0408, KLHDC9, MYL9, NCBP3, NIPSNAP2, PLG, PRR18, RASL10B, RGS5, SEMA3A, SERPINH1, SHFL, SPINT2, SPRN, SRGN, TGOLN2, TIMM29, TRNP1

Column: 41537_2024_439_MOESM2_ESM.xlsx-Supplementary_Data_File_S8-Unnamed_780
Genes (30): ACKR1, ARL14EP, ARL17A, ARMCX2, C16orf86, CACUL1, CCN2, CDC25A, CPXM1, DRD1, EMILIN2, FRMD3, GPC4, H2BC21, IFFO1, INS-IGF2, MCRIP1, MYDGF, OLFML2A, PCDHB15, PICALM, PIK3R3, PPP1R3C, PSD3, RALBP1, RUBCN, SMIM43, TKTL2, TRIM9, TUB

Column: 41537_2024_439_MOESM2_ESM.xlsx-Supplementary_Data_File_S8-Unnamed_781
Genes (30): AIF1L, ANKS6, CACNA1H, CACTIN, CLPX, COL5A2, DNALI1, DPP6, ELOVL6, ERBIN, FBN3, GLI3, GSTA1, ITGA7, KCTD13, KITLG, KPNA3, PALD1, PCNX1, POTEG, PRXL2B, RASD2, RCAN3, RHOXF2, SGTB, SIK2, SLC12A9, SRPRA, TMEM263, ZDHHC11B

Column: 41537_2024_439_MOESM2_ESM.xlsx-Supplementary_Data_File_S8-Unnamed_783
Genes (28): ADGRL1, ANKS1B, ANTKMT, CDK11B, CNDP1, CROCC, EDNRA, EPHA3, FABP6, FBXL15, GARIN5A, GBA2, GON7, GRM3, KCNC2, KLRD1, LIMCH1, MCRIP2, MED6, NEXMIF, PDIA2, PRKAA1, RPA2, SEC31B, SRPRA, TAB2, UNC5A, ZMAT4

Column: 41537_2024_439_MOESM2_ESM.xlsx-Supplementary_Data_File_S8-Unnamed_784
Genes (30): BRINP1, CAMK2N2, CCND1, CCNI, CFL1, DHRS3, DUSP8, ELMO1, EPAS1, FLNC, HLF, LEMD1, LIN7B, MFNG, NKAIN2, OCEL1, OXCT1, PLEKHA6, POU5F1, POU5F1B, PSD, SHANK3, SMIM8, SNX32, SORCS1, ST8SIA3, SYVN1, TRIQK, TSPOAP1, WAPL

Column: 41537_2024_439_MOESM2_ESM.xlsx-Supplementary_Data_File_S8-Unnamed_785
Genes (27): ARL14EP, CBS, CCN5, DENND2A, DOC2A, EIF2A, GSTT1, INIP, IQSEC2, KCNJ3, MFSD2A, PFKP, PRKACA, PTCH1, RAMP3, RBFOX1, SGCE, SLCO3A1, SVOP, THAP12, TMEFF1, TUB, USP13, VASH2, VCY1B, YWHAQ, ZG16

Column: 41537_2024_439_MOESM2_ESM.xlsx-Supplementary_Data_File_S8-Unnamed_786
Genes (30): AUNIP, AVP, B4GALNT1, BEST1, CHRM1, COL1A1, CUL1, CYTH2, EFNA2, EZH2, IGFBP3, KIF26A, KIF4A, LPCAT2, NECTIN1, NPR2, NRDC, NT5DC3, PFKL, PSAT1, RAMACL, RARG, RET, RTN2, SLC7A5, TGM2, TRIM47, TSPY2, WFS1, ZFP28

Column: 41537_2024_439_MOESM2_ESM.xlsx-Supplementary_Data_File_S8-Unnamed_788
Genes (28): AGO2, C6orf136, CFAP20, CSDC2, CYP2C9, DIRAS1, DLD, DTD2, FABP6, FBXL15, FGF16, HK2, IPO5, LGI1, LMO2, LNPK, MYDGF, NOS1AP, OSBP2, PHGDH, RITA1, RTL8B, SKIDA1, SLC25A12, SURF6, SUV39H1, TSPAN15, VSTM2L

Column: 41537_2024_439_MOESM2_ESM.xlsx-Supplementary_Data_File_S8-Unnamed_789
Genes (27): APOA1, ARIH1, BDH1, CALB1, CALB2, CCDC15, CD200, CDON, CHGA, CIB3, CNOT11, COBL, CPLX1, DCPH1, E2F4, H2BC12, MATCAP1, NAA38, PCDH7, PIP4P1, PTPN3, PTPRS, PXYLP1, SLC52A2, SLC5A2, SNX32, SPHK2

Column: 41537_2024_439_MOESM2_ESM.xlsx-Supplementary_Data_File_S8-Unnamed_790
Genes (30): ASPDH, BCR, CAND1, CMSS1, CNIH1, CTNNA2, CYTH2, FKBP9, GLS2, GPX8, GRAMD1B, GSTT1, GUCY1B1, HRH3, HSP90AA1, HSPA1L, KDR, KIFC1, MAGEB2, NEFL, NRARP, PARVA, PLPP1, PTP4A3, RASGRF1, RBBP5, RSPH14, SYCP2L, TRIM47, TRUB2

Column: 41537_2024_439_MOESM2_ESM.xlsx-Supplementary_Data_File_S8-Unnamed_791
Genes (29): APC2, ASIC2, CAMK1D, CBFA2T3, CBX2, CFAP97, CLEC3B, DIRAS2, DYRK1A, EFS, GATM, ITGA7, KCNMB4, KRTAP10-5, MDM4, NCKIPSD, NEFM, NLRP1, NYAP1, PLA2G4D, PYGO1, RGS1, RNF112, SHISAL1, TNC, TPX2, UBE2N, USP27X, ZBTB41

Column: 41537_2024_439_MOESM2_ESM.xlsx-Supplementary_Data_File_S8-Unnamed_792
Genes (23): BPIFC, CHRDL1, CRHR1, EIPR1, GALNT17, HAPLN2, MOSMO, MRE11, MS4A2, MYO6, NAA38, NECAB1, NUDCD3, NUP50, OPTN, PNCK, SLC25A27, SNW1, TJP1, TLE2, TMEM254, VAT1L, ZBTB12

Column: 41537_2024_439_MOESM2_ESM.xlsx-Supplementary_Data_File_S8-Unnamed_793
Genes (26): AAMDC, ANKS1B, CACTIN, CADPS, CNOT11, CYTH2, EBF4, FAM241B, GSKIP, LGALS14, MCRIP2, MYDGF, NR1D1, PPP1R16A, PSMD7, PTPN5, RAMP3, RBFOX3, SGCB, SLF1, TGM2, TOPBP1, TRIM7, TYRO3, USP4, ZNF365

Column: 41537_2024_439_MOESM2_ESM.xlsx-Supplementary_Data_File_S8-Unnamed_794
Genes (25): ARL17A, DBF4, ESYT2, FEM1B, FGF11, FRK, GPR37, KIFBP, LNPK, LRP4, MCF2L2, MDFI, NMNAT2, PABPC1L, PATJ, PNPLA2, PPBP, RND2, SMIM8, ST3GAL5, TCEAL6, TMEFF1, TMEM235, TRIM15, WWP1

Column: 41537_2024_439_MOESM2_ESM.xlsx-Supplementary_Data_File_S8-Unnamed_795
Genes (27): BGN, BORCS6, CABLES1, COBL, DBF4, DOCK3, EFNB3, FBXL2, GPR156, GSK3B, KCNK16, KIAA0513, KRTAP10-1, LNP1, MAOA, MID1, MIEF2, PAIP2B, PYCR1, RGS7, SLC25A27, SPNS2, TJP1, TRAF1, TUBA8, USP46, VARS2

Column: 41537_2024_439_MOESM2_ESM.xlsx-Supplementary_Data_File_S8-Unnamed_796
Genes (36): ADGRB2, AGR3, ARHGAP39, ARHGAP44, BIRC3, CARMIL2, CD200, CHL1, CNOT11, FNDC4, GPR156, HIKESHI, INAFM1, JAKMIP1, KIFBP, KPNA1, MLF1, NCAPG, NCKAP5, NSD2, NT5DC3, PALM2AKAP2, PDGFRA, RGL2, RNF40, SLC3A1, SLIT2, SOX18, STOX2, TMEM47, TOMM70, TUBB3, USP27X, WAPL, WFDC2, ZNF385A

Column: 41537_2024_439_MOESM2_ESM.xlsx-Supplementary_Data_File_S8-Unnamed_797
Genes (26): ADCY5, APC2, ARHGAP23, ARHGAP39, ASB7, BGN, BICDL1, CCDC136, CMTM4, CSDC2, FAAP100, FBN3, FSD1L, GOLGA8B, HRH1, KRTAP10-9, LIMS2, MFSD2A, PCP4, PIK3CD, RACK1, SGCE, SHFL, SMAD9, SNCAIP, TRAF2

Column: 41537_2024_439_MOESM2_ESM.xlsx-Supplementary_Data_File_S8-Unnamed_798
Genes (28): AATF, ACOT7, ARMCX2, BMP7, CMTM4, CNTN2, CRAMP1, CYTH2, ETNK2, FGFR2, GALNT18, GLIS2, GTF2A1, HAND1, IRAG2, MSRB1, NLGN3, NTRK1, PDE1B, PLAAT5, RAB23, RAMP2, SFT2D3, SGCE, SLC5A2, THAP12, TIMM29, TUG1

Column: 41537_2024_439_MOESM2_ESM.xlsx-Supplementary_Data_File_S8-Unnamed_799
Genes (30): ACOT7, ADGRL3, APBB3, BRINP2, BST1, CADM1, CAP2, CCDC80, CENPE, CLSTN3, COA7, CUL4B, DUSP22, HDAC2, INTS11, KCNK5, KMT2C, LSM14A, PARD6A, PCNX4, PSD3, RAI14, SELENOS, SEMA3A, SYT2, TCF21, TUB, TULP4, VSTM2L, ZNF248

Column: 41537_2024_439_MOESM2_ESM.xlsx-Supplementary_Data_File_S8-Unnamed_800
Genes (27): APBA2, APOC2, C14orf93, C6orf136, CASKIN2, CASP14, CLSTN3, E2F5, EI24, ELOVL6, GGT5, GINM1, GRIA1, IPO7, MAB21L1, MCRIP2, MYH11, NLGN3, PFKFB2, PLD2, PLPP1, PLPP7, RCAN1, TGFA, TMEM254, TRIM2, ZBTB41

Column: 41537_2024_439_MOESM2_ESM.xlsx-Supplementary_Data_File_S8-Unnamed_801
Genes (26): ASIC2, DIPK1A, DISP2, HYPK, IQSEC2, ITPKA, KIF3A, KPNA3, LETM2, LINGO3, MAGEA1, NMNAT2, NRDC, PICALM, PXYLP1, RALB, RGL2, SH2B2, SLC35F2, SMIM45, SORT1, SPTBN2, TNFSF13B, UBE2QL1, ZFHX4, ZSWIM9

Column: 41537_2024_439_MOESM2_ESM.xlsx-Supplementary_Data_File_S8-Unnamed_802
Genes (29): ACBD7, AP2A2, BAG3, BRF2, CAMK1D, CDCA7, CMSS1, CMTM2, COBL, DAOA, DBNDD1, DCP2, DTNA, FOLH1, GLCCI1, JPH1, MED6, MOBP, NEBL, OLR1, PCOLCE, PDE1A, PPP1R9A, ST8SIA4, SUPT20H, SYN2, TNS2, TRNP1, TTLL7

Column: 41537_2024_439_MOESM2_ESM.xlsx-Supplementary_Data_File_S8-Unnamed_803
Genes (31): ALYREF, AMIGO3, CROCC, ERRFI1, FDX2, FLRT2, FSTL1, FZD1, GOLGA8A, HDGFL3, INIP, LARP6, LONRF2, MAGEA3, MAP3K7, MAPK4, MTUS1, NEUROD6, PEG10, PPP1R16A, PRKAR2B, PRUNE2, PTGS1, PTTG1, PYGO1, SLC35F6, SPATA4, SPIDR, STAT2, STXBP6, TNFSF13

Column: 41537_2024_439_MOESM2_ESM.xlsx-Supplementary_Data_File_S8-Unnamed_804
Genes (25): ACTBL2, ADAMTS1, ADCY2, ADCYAP1R1, APLP1, ATP5MC1, C22orf23, CDCA7, CDK5R2, DHX36, ECSCR, FBN3, GOLGA7B, HAGHL, KIFBP, KYAT3, LYSET, MCF2L2, PCNX3, PSMC5, RALYL, RASSF2, SOCS7, TUSC3, ZNF248

Column: 41537_2024_439_MOESM2_ESM.xlsx-Supplementary_Data_File_S8-Unnamed_805
Genes (30): AFDN, ASAP3, ATF2, BRIP1, CBFA2T3, DHRS11, DLGAP1, DTNB, ENO1, EPOP, FBXL15, FN1, FNDC5, GRAMD2A, GREM2, HTN3, JAKMIP1, KCTD4, LRIG3, LSM2, ME1, MINDY2, NCOA4, NOMO1, PDE4B, RPS6KL1, SELENOS, SH2B2, TSPAN6, TYRO3

Column: 41537_2024_439_MOESM2_ESM.xlsx-Supplementary_Data_File_S8-Unnamed_806
Genes (27): ADGRL1, AMPH, ANKRD24, BAP1, CACNB1, CBFA2T3, CDC25B, FAF1, GFOD1, ID4, LIFR, MAPK10, MAPK7, MATR3, MBD3L1, NPIPA5, PPP1R9A, REEP6, RIPOR2, SCGN, SFT2D3, SLC5A2, SLC68A1, ST3GAL5, TRIM47, TRIM9, ZNF343

Column: 41537_2024_439_MOESM2_ESM.xlsx-Supplementary_Data_File_S8-Unnamed_807
Genes (30): ABLIM2, ASPDH, CAVIN4, CCP110, CDK11B, CHD7, CHRD, CHST3, DPP6, KCNIP3, KRTAP10-8, LEFTY2, MAPK6, MED6, MSRB1, MT1F, NCAPH2, NCS1, PAMR1, PBX2, PCNX3, PIAS2, PNMA8B, PRKAR1B, SERPINE2, SHANK1, SKIDA1, TEN1, VPS50, WDCP

Column: 41537_2024_439_MOESM2_ESM.xlsx-Supplementary_Data_File_S8-Unnamed_808
Genes (30): ARL17A, CALD1, COX7A1, CTNND2, DAB2IP, GALNT18, GDA, GPRASP1, HERC1, IGSF11, INTS11, JADE1, KANSL2, KPNA4, KRTAP10-11, MAFG, NOVA1, POC1A, RAD51, REN, RSRP1, RTL8B, S100A16, SLC25A27, TMEM47, TOX3, TRIP10, TSPAN5, USP13, WIPF3

Column: 41537_2024_439_MOESM2_ESM.xlsx-Supplementary_Data_File_S8-Unnamed_809
Genes (23): AHDC1, BCR, CBFA2T2, CUL3, CXCR5, CYTH2, FBXO32, GPRASP2, GSTT1, KCNF1, LSAMP, LYPD1, MBOAT7, NLGN3, NPIPA5, NPPA, PITX1, RASL10B, RMP64, SRRM3, SYT7, TREM2, ZSCAN5A

Column: 41537_2024_439_MOESM2_ESM.xlsx-Supplementary_Data_File_S8-Unnamed_810
Genes (32): ADRB1, BCAS4, CALD1, CCSAP, CENPS-CORT, CNDP1, CPT1C, CYTH2, DDAH2, DPYSL4, DRC5, EMC2, FAM229B, FBLL1, JADE1, KIAA0408, KRTAP10-3, MASP1, MIEF2, NR1I2, PLEKHA6, PLXNC1, PNPLA6, PYM1, RAB23, SHC2, SLC9A9, SRRM3, TMA16, TTLL7, UBE3A, UST

Column: 41537_2024_439_MOESM2_ESM.xlsx-Supplementary_Data_File_S8-Unnamed_811
Genes (27): ABHD11, ARL4C, ARRB1, BRINP1, CADM2, CPT1C, DENND6B, FBN3, FBXL2, GOLGA8G, GPR137B, IL17RB, INTS13, LHX1, MT1F, NRDC, PRMT1, RAD1, SELENOS, TBC1D22A, TNFRSF1B, USP27X, VIPAS39, WAPL, WASHC3, YAP1, ZNF248

Column: 41537_2024_439_MOESM2_ESM.xlsx-Supplementary_Data_File_S8-Unnamed_812
Genes (33): ADGRG1, ALDH1B1, CENPS-CORT, CYP2E1, DZIP1, FKBP9, GJD2, KYAT3, LIN7B, NAT14, NSMCE3, OXLD1, PADI2, PALM2AKAP2, PLPP1, PODXL, PPM1J, PTBP3, RAB26, RAD23B, RND3, RNF8, RNH1, SMIM8, SPACA1, SPX, STS, SYT4, SYT7, TARP, TMEM254, WFDC1, ZBTB14

Column: 41537_2024_439_MOESM2_ESM.xlsx-Supplementary_Data_File_S8-Unnamed_813
Genes (25): ARL14EP, CABP2, CDH5, CHKB, CPNE9, DIRAS1, FRRS1L, IFNGR1, JPH3, KCNQ4, KHDC4, LARS1, LMTK3, LNP1, MYPOP, NALF2, RCC2, RGS10, SHISA8, ST8SIA4, TEN1, TMEM38A, UNC5B, UTP14C, ZBTB16

Column: 41537_2024_439_MOESM2_ESM.xlsx-Supplementary_Data_File_S8-Unnamed_814
Genes (27): AP3B2, APOLD1, B4GALNT1, BCAS4, C2CD5, CDR2L, CFAP97, CLINT1, CRY2, FAM219B, FAM90A1, FGB, GRK2, IDNK, IER3, KBTBD11, NPTX2, PKD1, PPP2R3A, SAMD10, SCRT1, SELENOS, STAG3, TMEFF1, TMEM151B, UTP14C, WNK2

Column: 41537_2024_439_MOESM2_ESM.xlsx-Supplementary_Data_File_S8-Unnamed_815
Genes (29): AMPH, BRSK2, CCL7, CLTC, CRH, ECE2, FBXO16, GABBR1, IFNGR2, KRTAP10-7, MOSMO, NAXD, NEURL1, NTM, OXLD1, PAG1, PXDN, RAPGEFL1, SEC31B, SMG9, SUCO, TEAD1, TICRR, TSPOAP1, TYRO3, UTP11, WASHC3, WDR26, ZNF248

Column: 41537_2024_439_MOESM2_ESM.xlsx-Supplementary_Data_File_S8-Unnamed_816
Genes (28): ACKR1, ADAP1, ATP5MC2, BTRC, CSK, DCLRE1A, DPEP1, ERICH3, FBXL15, GDAP1L1, HDGFL2, HSPA12A, KCNT1, LDLRAD1, MED6, NPC2, NT5C3A, NT5DC3, PLPBP, PMEPA1, PSD3, RDH11, REEP6, RHBDL1, SLC68A1, SRPRA, TMEM125, TTC23

Column: 41537_2024_439_MOESM2_ESM.xlsx-Supplementary_Data_File_S8-Unnamed_817
Genes (28): ATP5MC1, AXIN1, CADPS, CARNS1, CEACAM5, CNEP1R1, CNOT11, CYP11A1, FZD8, GPAM, GRIK5, GSKIP, HPF1, ID4, KCNK4, LRIG1, NLGN4X, PKD1, PRXL2B, RILPL1, RSRP1, SLC2A3, SLC35F6, TESPA1, TMEM237, TSPAN5, VARS2, VPS50

Column: 41537_2024_439_MOESM2_ESM.xlsx-Supplementary_Data_File_S8-Unnamed_818
Genes (31): ALDH7A1, ANTXR1, BLOC1S5, BRINP1, CAMK2B, CCZ1B, CHIA, DOK5, EPOP, HECTD4, INTS11, KCNA5, LMBR1L, LRRC3, MCRIP1, NR2F1, PAFAH1B2, PDGFRA, PLPPR3, PPP1R16A, PTPRS, RASAL2, RSPO3, SVEP1, SYNM, TEF, TPM2, UTP14C, VPS52, ZKSCAN8, ZNF83

Column: 41537_2024_439_MOESM2_ESM.xlsx-Supplementary_Data_File_S8-Unnamed_819
Genes (28): BCAS4, BMI1, CACNG3, CYP26B1, DIXDC1, DMTN, DNA2, FMNL1, HNRNPCL1, LMO1, MPST, MUCL3, PLPP1, PLS3, POU3F3, PRRT4, PWWP2B, RAMACL, SDS, SLC44A5, SMAD9, ST8SIA3, SYT4, TAL2, TFF1, TIGAR, UTP11, ZNF25

Column: 41537_2024_439_MOESM2_ESM.xlsx-Supplementary_Data_File_S8-Unnamed_820
Genes (29): AMOTL1, C6orf136, CA12, CCN1, CELF5, CIBAR1, CMSS1, CYTH2, DZIP1L, GRIN1, KDR, KIRREL1, KRT27, LMO2, LRIF1, NCAPH2, NELL2, NICOL1, NPC2, PDK4, PKIA, PXYLP1, S100A1, SCRT1, SERPINE1, SOD3, SPATA2L, SYNGAP1, TUSC3

Column: 41537_2024_439_MOESM2_ESM.xlsx-Supplementary_Data_File_S8-Unnamed_821
Genes (29): ALDH7A1, ATG16L1, BRINP3, CHGB, CSDC2, CUL5, CXCR5, DGKG, DUSP4, EMC1, ETNK2, ID3, IGSF8, INTS11, MAGI3, MTERF3, NIM1K, OXCT1, PLAT, PLPP2, PTH, RAMACL, RAPGEF4, RPP21, SASH1, SHC2, TAL1, TIGAR, TMEFF1

Column: 41537_2024_439_MOESM2_ESM.xlsx-Supplementary_Data_File_S8-Unnamed_822
Genes (24): ADGRL1, AGXT2, AMT, ANLN, CENATAC, CYGB, DENND6A, GREM2, HIKESHI, HLA-DRA, IFNG, ISL1, KCND3, KCNIP3, LEMD3, LPIN2, LSM2, NNMT, NUSAP1, PIPOX, PNMT, PPP1R3C, SELENOS, ZNF667

Column: 41537_2024_439_MOESM2_ESM.xlsx-Supplementary_Data_File_S8-Unnamed_823
Genes (30): ABCE1, ABRAXAS2, ASS1, BBOX1, BTBD8, CACTIN, CALY, COL6A2, DZIP1, EFS, ETFRF1, FBLN2, FGA, FKBP1B, GRIA3, GSTT1, HSPA12A, INAFM1, INTS14, KNL1, LNX1, METRN, PAPPA, PLPP1, PRSS33, SMIM13, ST3GAL4, SYNPO, USP15, ZNF99

Column: 41537_2024_439_MOESM2_ESM.xlsx-Supplementary_Data_File_S8-Unnamed_824
Genes (28): AMER2, CARMIL2, CDK11B, CHKB, CIT, CRAMP1, ELOVL6, FGG, GARIN5A, GDAP1, GPNMB, HYPK, IL13RA2, LLGL1, MCAM, MCF2L2, NCBP3, NPC2, NUDCD3, OARD1, PRKCI, RASGEF1C, RPS6, RTL8B, SDC1, SPARC, TNFSF9, TRIP13

Column: 41537_2024_439_MOESM2_ESM.xlsx-Supplementary_Data_File_S8-Unnamed_825
Genes (26): ASIC2, ATP5MGL, BICD1, C2CD5, CABYR, DNMT3B, DZIP1, INIP, INTS14, IRS1, KCNJ11, PRSS1, PSEN2, RHPN1, RPS25, SCARA3, SH3PXD2A, SLFNL1, SNCA, SNORC, SPX, SRPRA, SRSF12, SV2B, THBS1, TRIM47

Column: 41537_2024_439_MOESM2_ESM.xlsx-Supplementary_Data_File_S8-Unnamed_826
Genes (30): ACKR1, ARHGEF38, ASPA, ATOSA, BMP7, BUD23, C18orf21, COL5A2, DCPH1, DLG4, ECE2, FAM174B, GALNT17, HSPA2, JAK1, KLHL2, LNPEP, NEFL, NPM2, NR2F1, SEC14L2, SEMA7A, SLC9A6, SYT4, TCAF1, TCHHL1, TOX3, TRIM33, USP27X, WIF1

Column: 41537_2024_439_MOESM2_ESM.xlsx-Supplementary_Data_File_S8-Unnamed_827
Genes (28): C2CD5, CALD1, CBARP, CDH6, CNTNAP4, DDX3X, GIMAP5, GTF2H4, HSPA2, INIP, KHDC4, KNG1, MEX3A, MMP7, MRPL57, NCKIPSD, OGDHL, P3H4, PDE9A, PLCH2, PRKCZ, RAI2, RCAN1, RNF112, SMARCA1, TOX3, VARS2, ZCCHC7

Column: 41537_2024_439_MOESM2_ESM.xlsx-Supplementary_Data_File_S8-Unnamed_828
Genes (28): APC, CAPN5, CCDC78, CCKBR, CIDEB, ERICH3, EVI2A, FERMT2, GDAP1, HLTF, HOXA5, IQSEC3, MRPL57, PHLDB1, PIP4P2, POMZP3, PWWP2B, SERPINF2, SEZ6L, SLC5A2, ST8SIA3, TENM2, TOPORS, TRUB2, UBASH3A, WFDC2, ZFTA, ZNF462

Column: 41537_2024_439_MOESM2_ESM.xlsx-Supplementary_Data_File_S8-Unnamed_829
Genes (27): ALDH1B1, ASTN2, ATP5MGL, BLOC1S4, BST2, CNTNAP2, CPB2, CRX, DUSP4, ELMOD1, GPN2, IBTK, KCNQ2, MAOA, NLGN3, NRN1, PSD, RAMP3, RHBDL1, RRM2, SEMA6D, SGCE, SOWAHC, SP100, STX1A, TMOD1, XXYLT1

Column: 41537_2024_439_MOESM2_ESM.xlsx-Supplementary_Data_File_S8-Unnamed_830
Genes (27): ANGPTL4, ARL17A, CDH24, CISD3, CLDN11, DEK, DHRS11, FRRS1L, HPF1, KIF21A, KIF3A, KNOP1, MEF2D, MFSD2A, NFASC, NICOL1, PDZRN4, PRAME, RPS6KB1, RTL10, RTN2, SEMA5A, SF3B6, SPATS2, SYNPO, USP13, WASHC3

Column: 41537_2024_439_MOESM2_ESM.xlsx-Supplementary_Data_File_S8-Unnamed_831
Genes (25): ADCY5, ALDH1L1, AMN, ANKRD13B, ARHGAP39, ASB10, CHD9, ELFN1, EXOC5, FABP6, GLS2, IQSEC3, KLHL32, KMT2A, LSAMP, NIPA1, NRARP, PCDHGC3, POMK, RAP1GAP2, RNF157, RPL12, S100A1, STRIP2, TFAP2A

Column: 41537_2024_439_MOESM2_ESM.xlsx-Supplementary_Data_File_S8-Unnamed_832
Genes (26): AFF4, ALDH1B1, ARHGAP33, CMSS1, CNOT11, ERICH3, FERMT2, INTS11, KLF16, LRRC43, MATK, MCRIP2, PIR, PNPLA2, RHPN1, RUVBL1, SASH1, SELENOT, SLC25A27, SLC6A3, SLC8A2, SLITRK6, SNX22, TEX44, TNFAIP3, ZNF462

Column: 41537_2024_439_MOESM2_ESM.xlsx-Supplementary_Data_File_S8-Unnamed_833
Genes (31): ADARB2, ADORA2B, ARL17A, BSN, C6orf136, CISD1, CMC2, DNM3, FBXL2, GABBR2, GNG12, GPRASP1, HOXC6, KIAA1549, LAMC1, MED13, MTERF3, PALM2AKAP2, PLEKHA6, PRPF40A, PRR12, RPS13, RXRB, SLC4A4, SPATC1L, TESC, TRIM9, UST, VASH2, VWA1, WWC3

Column: 41537_2024_439_MOESM2_ESM.xlsx-Supplementary_Data_File_S8-Unnamed_834
Genes (23): CASP1, COL5A1, CRH, DEPP1, FN1, GABRA1, HRH3, KANSL3, LBP, LETMD1, LIMCH1, MGAT3, MMP17, NAXD, NRCAM, PPP1R3F, SEC24A, SEC31B, SLC12A5, SLC2A3, TMEM38A, TNS2, TRAT1

Column: 41537_2024_439_MOESM2_ESM.xlsx-Supplementary_Data_File_S8-Unnamed_835
Genes (33): AMIGO3, ARHGAP39, ATP8A1, AUNIP, CAMK1G, CCNA1, COL16A1, CST6, DOCK3, EPOP, ETNPPL, HACD2, HIKESHI, JAKMIP1, KNL1, MAP2K6, MMP3, MSRB1, NCKIPSD, NOS1, NQO1, PANK1, PARD6G, PBX2, PDPN, PIK3CA, PRTFDC1, RAMP2, SORL1, SPINDOC, TAC1, TMEM254, TSPAN15

Column: 41537_2024_439_MOESM2_ESM.xlsx-Supplementary_Data_File_S8-Unnamed_836
Genes (29): ASTN1, BCLAF1, CASKIN2, CELF2, CLEC3B, CNRIP1, CSAG3, ELP6, FAM149A, GARIN5A, GDAP1L1, H2BC12, HSPA1A, LDB2, LRP8, MFAP2, MIB2, NR3C2, NRN1, PNLIP, RPL4, SCN2B, SCUBE1, SPON1, SYNJ1, TMEM125, TMEM53, VTN, ZNF106

Column: 41537_2024_439_MOESM2_ESM.xlsx-Supplementary_Data_File_S8-Unnamed_837
Genes (32): AIF1L, ALDH1B1, ATP5MGL, BRINP1, C4BPB, CCDC78, CCNDBP1, CNP, EPOP, ERMN, FUCA1, IGLON5, MND1, NDP, NEDD4L, NHSL3, NT5C3A, NTM, PDZRN3, PEG3, PER3, PLCE1, PPM1J, PRP4K, PTPRE, SASH1, SLC29A2, SLCO2B1, STRIP2, TIGAR, TNFRSF6B, YBX1

Column: 41537_2024_439_MOESM2_ESM.xlsx-Supplementary_Data_File_S8-Unnamed_838
Genes (28): ANKH, CAMKK1, CDO1, CLCN6, CLDN10, CRAMP1, CTTNBP2NL, FZD1, GAL3ST4, GLB1L2, GPD1, GSDMB, MED6, MIB2, NAXD, PCDHGA12, PDZRN3, PLAUR, PLK5, RPLP0, RTL8B, SLC38A3, SYNM, TCEAL6, TMED3, TYMS, UBA6, WNT3A

Column: 41537_2024_439_MOESM2_ESM.xlsx-Supplementary_Data_File_S8-Unnamed_839
Genes (30): CACNB1, CCND1, CHKB, CMC4, CNOT11, EPCAM, EPS8, ERMN, GNAZ, GOT1L1, HYPK, IGSF9, KCNIP1, LGI1, MAGI3, MAP6D1, MARS2, NRARP, PDGFC, PPM1J, PTAFR, PTK2B, RAMP3, RASGRP2, RPLP2, SALL2, SPINDOC, SRGAP2B, SYBU, ZMYM2

Column: 41537_2024_439_MOESM2_ESM.xlsx-Supplementary_Data_File_S8-Unnamed_840
Genes (25): ABHD16A, ADPGK, AMER3, ASGR1, ASIC1, CCNE2, DNAJC6, DUSP14, GRIK5, KLK9, LRRC4, MOSMO, MPP1, PALM2AKAP2, PCK2, PLPPR5, SCN2B, SFRP2, SLC3A1, STXBP6, SYT13, TAMALIN, TP53, TSPAN15, U2SURP

Column: 41537_2024_439_MOESM2_ESM.xlsx-Supplementary_Data_File_S8-Unnamed_842
Genes (33): AP3B2, ATG16L1, C19orf33, CBARP, CPQ, DIPK1A, EIF2AK2, ENPP5, FLNC, FZD8, INAFM1, INIP, ITPR1, KMT2A, LRP8, LYSET, MRGBP, NANOG, NFKBIB, P2RY12, PALM2AKAP2, PSRC1, PTPRS, RASL10A, RTN2, SLC12A2, SLC35G5, SMARCA1, SPNS2, SRSF1, THSD4, TNFRSF19, ZIC5

Column: 41537_2024_439_MOESM2_ESM.xlsx-Supplementary_Data_File_S8-Unnamed_843
Genes (24): BCAR1, CACNB1, DEDD2, DISP3, DVL1, FAM131B, FXYD7, GAREM2, HES6, HSF4, IL26, LHX1, LIN28A, LMO2, MAP6, MT1F, PTPN1, RBFOX1, RYR2, SMIM20, SYNDIG1, UST, UTP15, WNT7B

Column: 41537_2024_439_MOESM2_ESM.xlsx-Supplementary_Data_File_S8-Unnamed_844
Genes (26): ADGRL2, AMOTL1, ASS1, AXIN2, CCDC174, CD200, CMSS1, COL5A1, DZIP1, FAM234A, HCN2, HOXA2, IGSF10, KLHL3, L1CAM, LIFR, MATK, NIPA1, PDGFB, SCUBE1, SNCA, SRGAP3, SRPK1, SYBU, WWTR1, YY1

Column: 41537_2024_439_MOESM2_ESM.xlsx-Supplementary_Data_File_S8-Unnamed_845
Genes (27): ABCA3, AMOTL1, CACTIN, CCNF, CCR5, CD276, CIDEB, CLCN4, COPB1, DEPDC1, ERBIN, FBLN1, HCN3, HIGD1B, MAP2K6, MAP6, NLRP5, NRDC, PPP1R17, SEMA3B, SNORC, SRPRA, SYNE1, TNFRSF19, TUB, VWF, ZC2HC1C
